Paper: PMC3521569
Source: Rummagene, which extracts columns of genes from supplementary tables. Genes are given as human symbols even where the study used another organism, and not in the table's order.

Column: v1.xml-Table_1-Closest_gene_s_a
Genes (17): ARHGAP26, CCNE1, ADGRB3, DHX35, SCAMP1, PIEZO2, PKNOX2, SEMA6D, ABTB3, PTER, IQGAP2, GLB1L2, ABCA1, LHFPL2, ZNF431, FAM120A, PMEPA1

Column: v1.xml-Table_2-Gene
Genes (30): FMN2, TMEM132D, PTPRD, ASTN2, ZNF714, SULF1, CNTN5, ABCA1, FARS2, SGCZ, CDH4, OPCML, GLB1L3, CSMD1, B3GAT1, ARHGAP26, RBMS3, LHFPL2, KANK2, CAMK1D, CSMD2, DNAH11, GLB1L2, AP3B1, ZNF431, RBFOX1, CTNNA2, CDH13, CNTNAP2, PLCB1
